Paper: PMC8913305
Gene lists read by software from the paper's tables and supplementary files (Rummagene). Names were converted to human gene symbols, whatever the organism studied; row order is not kept.

Column: mmc2.xlsx-Sup_Table_1-Protein_code
Caption: Supplementary data 2
Genes (44): AGER, AK1, ANGPT2, APOL1, BMP1, BMPER, CADM3, CAT, CCDC80, CCL11, CCL23, CCL25, CCL4L1, CCL7, CD244, CKB, CRYZL1, CST5, CST6, DPP7, DPT, EDA, EPO, F7, FABP1, FGF2, FSTL3, HBEGF, IGFBP2, IL23R, LUM, MRC1, NPPB, PLAUR, PLG, PRDX1, RSPO3, SERPINA6, SIGLEC14, SIGLEC9, SMPDL3A, SPTAN1, TNFRSF10A, TPM1

Column: mmc2.xlsx-Sup_Table_4-Protein_code
Caption: Supplementary data 2
Genes (55): A2M, ADIPOQ, AMN, ANG, BID, C5, CADM3, CCL26, CCL27, CD209, CD27, CDNF, CDON, CFH, CNTF, CPB2, CRIPTO, CTLA4, DYNLL1, EPHA3, FGF12, FGG, GH1, H2AC25, IL12RB1, IL16, KIRREL3, KLK5, KNG1, LCORL, LRIG3, LTA4H, MAPK11, MST1, NANOG, NPPB, PI3, PLA2G2E, POMC, PPA1, PROK1, PSPN, REG1A, REN, RETN, RPSA, RTN4R, SCT, SEMA3A, SIGLEC1, SOST, TNFSF14, TPSG1, UBC, USP25

Column: mmc2.xlsx-Sup_Table_5-Protein_code
Caption: Supplementary data 2
Genes (253): A2M, ABL1, ADAMTS5, ADGRE2, AFP, AGER, AKR1A1, AKR7A2, AKT2, ALCAM, ANGPT2, ANGPTL4, APP, ARPP19, AURKA, AURKB, AZU1, BAD, BCAM, BCL2A1, BDNF, BMP10, BMP6, BST1, BTK, CA10, CA2, CA9, CALR, CAMK2A, CAMK2B, CAMK2D, CAMKK1, CCL2, CCL20, CCL25, CCN2, CD163, CD244, CD33, CD36, CD38, CD4, CD40LG, CD47, CD84, CD93, CDC37, CDH1, CDH2, CFL1, CHEK1, CHI3L1, CHST15, CHST2, CHST6, CKAP2, CLEC1B, CLIC1, CMPK1, CNTN2, COL23A1, COLEC12, CPE, CPNE1, CRELD1, CRTAM, CSK, CSNK2A1, CST4, CXCL1, CXCL10, DBNL, DHH, DKK1, DKK3, DKK4, DNAJB1, DPP7, DPT, DSC3, DYRK3, EDAR, EEF1B2, EFNA4, EFNB3, EPO, EREG, ESM1, F7, FCGR3B, FCN3, FER, FGF12, FGF16, FGF7, FGF8, FGF9, FGFR2, FLRT1, FN1, FSTL1, FSTL3, FUT5, GAPDH, GAS1, GCKR, GDF2, GFRA1, GFRA2, GFRA3, GP6, GPNMB, GRK2, GRN, GRP, GZMA, H2AC25, H2AZ1, HEMK2, HK1, HS6ST1, HSP90AB1, HSPA1A, ICAM5, ICOSLG, IDS, IFNL1, IGF2R, IGFBP7, IL10, IL12RB2, IL13RA1, IL15RA, IL17A, IL17D, IL18BP, IL18R1, IL18RAP, IL23R, IL33R, IL4, IL6ST, ING1, INSR, JAG2, JAM3, KAT6A, KIF23, KLK6, KLRF1, KRT18, LBP, LCMT1, LIFR, LIN7B, LMNB1, LRP8, LRPAP1, LTA4H, LTBP4, LTBR, LUM, LYN, MAPK1, MAPK14, MAPKAPK2, MAPKAPK3, METAP1, METAP2, MFGE8, MMP17, MMP2, MPL, MRC1, MRC2, MSLN, NAPA, NLGN4X, NME1, NPPB, NRCAM, NTRK2, OLFM4, OMD, PDE11A, PDE7A, PDGFA, PDGFB, PDPK1, PF4, PIM1, PKM, PLA2G5, PLAU, PLAUR, PLG, PLXNB2, POMC, PON1, PPBP, PPIA, PRKCB, PRKCQ, PSMA2, PSMA6, PTPN1, RAC1, ROBO2, RPS6KA5, SBDS, SCT, SERPING1, SET, SHC1, SIGLEC7, SMAD2, SNRPF, SNX4, SPARCL1, SPHK1, SPINT2, SPOCK1, SPON1, SRC, STAT3, STIP1, SUMO3, TACSTD2, TAGLN2, TEC, TGFB3, THBS1, THBS2, TKT, TNC, TNFRSF14, TPI1, TPM4, TPT1, TXNDC12, UBE2I, UBE2N, ULBP2, ULBP3, VAV1, VCAM1, VIP, WFIKKN2, WNT7A, XCL1, YWHAB, YWHAZ
